Source: Rummagene, which extracts columns of genes from supplementary tables. Genes are given as human symbols even where the study used another organism, and not in the table's order.

Genes (632): ABHD10, ABLIM2, ABRACL, ABTB3, ACSS3, ACTG1, ACVR1, ADAM12, ADCY8, ADCYAP1, ADSS2, AGMO, AGPAT5, AKAP8, AKR1C2, ALCAM, ALDH1B1, ANK3, ANKRD18B, ANXA13, APBB2, APIP, ARFGEF3, ARHGAP18, ARID1B, ARL4C, ARL5B, ARMC8, ASCL1, ATAD2, ATF7, ATF7IP, ATG101, ATP11A, ATP1B1, ATP2B4, ATP2C1, ATP5MC2, ATP8B1, ATP9B, B3GALT2, BAHCC1, BAMBI, BAZ2A, BCL2L1, BCLAF1, BCOR, BHLHE22, BICRA, BTBD3, BTG1, BUB3, C11orf71, C12orf42, C12orf57, C1QL3, C1orf21, C2CD4B, C3orf52, C6orf120, CA8, CABLES1, CACNA2D1, CADM1, CADPS2, CALM1, CALM2, CAMK1D, CAND1, CARMIL1, CASD1, CBFA2T2, CBX3, CBX4, CBX6, CCDC39, CCDC71L, CCM2L, CCNL1, CCP110, CD47, CDC42EP3, CDC7, CDH7, CDKAL1, CDKN2A, CDKN2C, CDNF, CELF2, CELF4, CENPO, CEP41, CERKL, CFAP61, CFL1, CHD6, CHIC2, CHL1, CHM, CHN2, CITED2, CLASP1, CLSTN2, CLVS2, CNKSR3, CNPY3, COPB2, CORO1C, CPD, CPEB2, CRADD, CRMP1, CRNKL1, CSMD3, CSRNP3, CTDSP2, CUEDC1, CXCR4, CXXC1, CYP26B1, DARS1, DBH, DBR1, DCAF13, DCLK1, DDC, DDIT4, DEDD2, DGKI, DIAPH3, DIPK2A, DISC1, DLGAP4, DLL1, DLX2, DLX5, DLX6, DNAJC10, DNAJC19, DNASE2, DNER, DOCK4, DSEL, DTNA, DUSP10, DUSP4, DUSP6, DYNLT2, DYRK1B, E2F1, EFHC1, EFNA5, EHF, EIF1, ELAPOR1, ELAVL4, ELF3, ELOVL5, ENAH, ENOPH1, ENOX1, EPHA7, EPHX1, ERBB4, ERCC4, ERICH3, ERMARD, ETS1, ETS2, ETV1, ETV6, EVA1A, EXTL3, EZR, FAM120B, FARP1, FBXO15, FBXO32, FBXW7, FGF14, FGF5, FGGY, FJX1, FOXA1, FOXA2, FOXD1, FOXG1, FOXN4, FOXP1, FOXP4, FRA10AC1, FRY, FXR1, FXYD6, FXYD6-FXYD2, FZD3, GAB2, GADD45A, GADD45G, GALR1, GATAD2A, GBE1, GDE1, GOLPH3, GPC6, GPR12, GRIA2, GRIN2D, GRP, GSE1, GSK3A, GSK3B, GTF2A1, GTPBP2, H1-1, H2AC11, H2AC12, H2BC11, H2BC12, H3C1, H3C8, H4C1, H4C9, HACD2, HECA, HECTD2, HES1, HEY2, HINT3, HNRNPA2B1, HNRNPA3, HNRNPDL, HNRNPF, HOOK1, HOXB7, HOXB8, HSF2, HSP90AB1, HSP90B1, HSPA14, HSPBAP1, ICA1, ID1, ID2, ID4, IDI1, IER2, IFT57, IGF2BP3, IGFBP5, IGFBPL1, ING1, INSM1, IRF2BP2, IRF2BPL, IRS2, ISL1, ITGA6, JAG1, JAM3, JMY, JUN, JUNB, KCNA1, KCNB2, KCND3, KCNH2, KCNH5, KCNH7, KCNH8, KCNMB2, KCNN2, KCTD12, KHDRBS3, KIF26B, KIF5C, KITLG, KLF10, KLF13, KLF5, KLF6, KLHL1, KLRK1, KMT2E, KRT18, KRT7, KRT8, KYAT3, LAMA3, LARGE2, LBR, LGALS14, LGR4, LHFPL6, LIN7A, LINGO2, LIPG, LMO3, LNX1, LPGAT1, LRATD2, LRIG3, LRRFIP1, LRRN3, LTV1, LURAP1L, MACC1, MAD2L1BP, MAGOHB, MAML3, MAN2B1, MAP1B, MAP3K12, MAP3K14, MAP3K5, MAP6, MAPK4, MARCKS, MAST4, MBP, MCCC1, MCF2L, MCM2, MDH2, MDM4, MED12L, MEIG1, MEIS1, MEIS2, MGAT4A, MGLL, MID1IP1, MKKS, MKLN1, MKRN1, MRPL14, MRPS18A, MRPS23, MRTFB, MSI1, MSI2, MSL2, MTDH, MTRFR, MTSS1, MUS81, MYC, MYL11, MYLIP, MYT1, MYT1L, NACC1, NAGK, NARS1, NARS2, NAV1, NBEA, NCALD, NCAM1, NCOA7, NCOR2, NDUFA11, NEBL, NECTIN1, NEDD4L, NEGR1, NELL1, NFIB, NFYA, NHS, NKAIN2, NLGN1, NMNAT3, NOL4, NOL4L, NOVA1, NR2F1, NR4A1, NRCAM, NRXN1, NTNG1, NTS, OARD1, ODC1, OR51D1, OR51G2, OSBPL3, OSER1, PACRG, PCDH7, PCDH8, PCMTD1, PCSK2, PDCD10, PDE4D, PDHX, PDSS2, PDZRN3, PEMT, PERP, PEX16, PEX5L, PEX7, PFN2, PGAP1, PHLPP1, PIGN, PIK3C2G, PIM1, PIPOX, PKD2L1, PKIB, PLCXD2, PLEKHA5, PLOD2, PLXNA2, PMAIP1, POU2F2, POU3F2, PPFIA2, PPIF, PPM1L, PPP1CB, PRKCE, PRKN, PRMT6, PROX1, PRTFDC1, PSD3, PTCHD4, PTGR3, PTMA, PTPN1, PTPN6, PTPRG, PTPRZ1, PTRHD1, PXYLP1, RAB17, RABGEF1, RAD21, RAI1, RALBP1, RALGAPA2, RALYL, RASD1, RASGEF1B, RASSF6, RBM26, RBM7, RBMXL1, RBP1, RCAN1, RELCH, REPS1, RETNLB, REV3L, RFC3, RFTN1, RFX3, RGS7BP, RIMS2, RINL, RNF11, RNF182, RO60, ROBO1, ROBO2, ROPN1, RPL30, RPRD1B, RPRM, RPS6KA3, RPS6KA6, SAMD5, SC5D, SCG2, SCNN1A, SDCBP2, SDK1, SEC11C, SEC14L1, SERINC1, SERPINB8, SERPINI1, SETBP1, SETD1B, SEZ6, SEZ6L, SH3BP4, SHB, SINHCAF, SIPA1L3, SKIDA1, SLC25A13, SLC25A32, SLC29A1, SLC2A12, SLC35B3, SLC35D3, SLC49A4, SLC4A10, SLC6A19, SLCO3A1, SLCO5A1, SLITRK6, SLX4IP, SMAD2, SMAD7, SMC2, SMOC2, SMPD3, SMPDL3A, SOCS2, SORL1, SOX11, SOX2, SOX4, SRBD1, SREBF1, SRGAP1, SRL, SRP9, SRRM4, SRSF1, ST18, ST8SIA5, STAG1, STMP1, STX10, STXBP5, STYXL1, SUV39H2, SV2B, SYK, SYNJ2, SYT1, SYT4, TAB2, TAF3, TAF5L, TAGLN3, TARBP2, TBCC, TBL1XR1, TCF12, TCF4, TDRD3, TERF1, TFAP2A, TFAP4, TFB1M, TFEB, TFF3, TGM3, TIMM21, TIPARP, TM9SF4, TMEM106B, TMEM176A, TMEM176B, TMEM178A, TMEM181, TMEM63B, TMSB4X, TOB1, TP63, TPD52, TPGS1, TPX2, TRAF3IP2, TREM1, TRIB1, TRMT1, TSC22D1, TSHZ1, TSNAX, TTC39C, TTI1, TUBB2A, TUBB2B, TXLNB, U2AF2, UBA6, UCHL5, UCN3, UGT2A1, UGT2A2, UNC5B, UQCC4, URB2, USP3, UST, VEGFA, VEPH1, VLDLR, VMAC, VPS13C, VPS37C, VRK2, VWDE, WDR27, WDR83, WDR83OS, WDR87, WNK1, WNT9A, WSB1, YWHAG, YWHAQ, YWHAZ, ZBTB20, ZBTB7C, ZC3H12C, ZFAT, ZFPM1, ZIC2, ZIC3, ZIC5, ZNF184, ZNF205, ZNF213, ZNF277, ZNF490, ZNF496, ZNF516, ZNF526, ZNF572, ZNF706, ZNF736, ZNF791, ZSCAN16
Column: 41467_2024_50387_MOESM4_ESM.xlsx-H146-gene_names

Genes (134): ADCY2, AKT3, ANGPTL2, ARHGAP5, ATOH8, ATXN7L1, BAHCC1, BARHL1, BCOR, BEGAIN, BMP8A, BMP8B, C14orf180, C1QL1, C1orf198, CABP7, CALM2, CAPN9, CBX4, CCDC33, CDK2AP1, CERKL, CIC, CIPC, COPA, CRIP1, CSRNP3, DISC1, DLX3, DMRTB1, EBAG9, EGR1, ELAVL4, ETV6, FAM167A, FGGY, FOXG1, GADD45A, GALNT5, GLCE, GLUL, GNAO1, GPR68, GSE1, GSTZ1, GTF2A1, HEYL, HOXD8, HPCAL4, ID1, ID2, IGFBP5, IGFBPL1, IGSF21, INF2, IP6K3, IRF2BP2, IRF2BPL, ISLR2, JAG2, JARID2, JUN, KANK4, KCND3, KCNJ6, KIF26A, KLF10, KLF7, KMT2E, KPTN, KRT15, LMNA, LRFN5, LRP8, MACF1, MAML3, MAP1B, MEIS1, MFSD2A, MNT, MSGN1, MTRFR, MYCL, MYT1L, NAPA, NCOR2, NCSTN, NEUROD1, NEUROD2, NEUROD4, NFAM1, NHLH2, NNAT, NT5C1A, PABPC4, PAX6, PCDH9, PDE1C, PDRG1, PGAP1, PIM1, POMT2, PPIE, RAI1, RALYL, RASD1, RCN1, RRM2, SEMA3C, SEPTIN9, SH2D6, SIVA1, SLAMF6, SLC17A6, SOX11, SP3, SREBF1, SSBP3, SYPL1, TNFAIP2, TNRC18, TNS4, TOB1, TP53I11, TRIB1, TSPAN9, USP9X, YPEL2, YWHAQ, YWHAZ, YY1, ZDHHC22, ZNF706, ZNF839
Column: 41467_2024_50387_MOESM4_ESM.xlsx-H1694-gene_names

Genes (504): ABHD12, ABR, ACSS3, ACTG1, ACVR2A, ADAT3, AFF1, AGBL4, AGMO, AGPAT5, AHRR, AIRIM, AK9, AKAP8, AKT1S1, ALCAM, AMD1, AMPH, ANAPC7, ANKEF1, ANKRD10, ARF6, ARHGEF7, ARID1B, ARL6IP4, ARSJ, ASCL1, ATF7, ATF7IP, ATG101, ATP5F1D, ATP8A1, ATPSCKMT, ATXN7L3B, AVIL, AXIN2, B3GNT5, BACH1, BAHCC1, BAMBI, BANP, BCL2, BCL2L1, BCLAF1, BCOR, BEST3, BLM, BMF, BMP8A, BMP8B, BPHL, BRME1, BSG, BTG1, BTG2, C12orf42, C12orf56, C6orf141, CACYBP, CADM1, CALML3, CALML5, CAMK1D, CAMK2D, CAP1, CARS2, CASP9, CASZ1, CBARP, CC2D1A, CCAR2, CCDC40, CCNL1, CCT5, CDC25B, CDC42EP4, CDCA8, CDK19, CDK2AP1, CDK5R2, CDK8, CDKN2A, CDKN2B, CDKN2C, CDON, CENPB, CENPO, CEP250, CEP41, CEP72, CHD7, CIMIP2C, CIPC, CLIC4, CLTCL1, CMIP, CNKSR3, COBLL1, COPS3, COTL1, CRACDL, CSE1L, CTDSP2, CTPS1, CUEDC1, CUL4A, CXCR4, CXXC4, CYTH2, DACH1, DAGLA, DARS1, DBH, DCAF13, DDC, DDIT4, DDRGK1, DDX3X, DKK2, DLX5, DMRTA1, DNAJB14, DNAJC16, DNMT1, DPH5, DUSP10, EFHC1, EFHD2, EHBP1L1, EIF4EBP1, EIPR1, ELAVL4, ELF3, ELOVL5, EMP2, ENO1, ENSA, EPC2, EPHX1, ETS2, EYA1, EZR, FADS1, FAM174B, FAM178B, FAM89B, FARP1, FBRSL1, FBXL12, FBXO32, FGGY, FIG4, FOS, FOSB, FOXA1, FOXA2, FOXD1, FOXG1, FZD3, FZR1, GAB2, GABARAPL1, GADD45G, GALR1, GATAD2A, GCLC, GET4, GLRX5, GLUL, GMEB2, GNA11, GNB1L, GORASP2, GPC6, GRB7, GREB1, GRHL2, GRP, GSE1, GSK3A, GSK3B, GSTZ1, GTF2A1, GTSE1, H2AC11, H2AC12, H2AZ1, H2BC11, H2BC12, HECTD4, HES6, HMG20B, HNRNPA3, HNRNPF, HOXB2, HOXB7, HOXB8, HSP90B1, HSPB1, HYI, ICA1, ID1, ID2, ID4, IER2, IFIT2, IFIT5, IGFBP5, IGSF9B, ING1, INHBB, INSIG1, INSM1, INSR, IRF1, IRF2BP2, IRF2BPL, ISL1, ISY1, ISY1-RAB43, ITGA6, ITPA, JADE1, JAG1, JAM3, JDP2, JHY, JUN, JUNB, KCNA1, KCNB2, KCNH7, KCNMB2, KCTD14, KIF24, KIF5C, KLF13, KLF6, KLHL36, KLK3, KMT2E, KRT7, KRT8, KRTAP12-1, KRTAP12-2, LARGE2, LEF1, LIFR, LIN7A, LMBR1L, LMO3, LNX1, LONRF1, LPGAT1, LRATD2, LRRFIP1, LSM12, LSM7, MACC1, MAML3, MAP3K14, MARCHF6, MBIP, MCF2L, MCPH1, MCTS2, MED10, MEOX2, MET, METTL16, MFSD2A, MFSD6, MGAT4A, MKKS, MKLN1, MKRN1, MORN3, MRPL1, MRPS23, MSI1, MTRFR, MTSS1, MYCL, MYH9, MYLIP, MYO3A, MYT1, NAIF1, NANOS3, NANP, NAXD, NCAM1, NCOR2, NDUFA11, NEBL, NECTIN1, NET1, NFE2L2, NFIB, NFIC, NFKBIA, NHS, NKX2-1, NMNAT3, NOL4, NPTX1, NR2F1, NR4A1, NR4A2, NRCAM, NRG1, NTF3, NUDT2, PABPC4, PANK2, PANX2, PAX5, PCBP1, PCID2, PCM1, PCMTD1, PCSK1, PCSK2, PDZRN3, PELI1, PEMT, PFN2, PGAP1, PGM2, PHIP, PIGP, PIM1, PIM3, PIPOX, PITPNM2, PLAC8, PLK3, POLR1G, POLR2E, POMT2, PPIE, PPIF, PPIL1, PPP1R13L, PPP1R37, PPT1, PRDM10, PRELID3A, PROM1, PROX1, PRR15L, PSD3, PSMD7, PTGR3, PTMS, PTRHD1, PWWP2B, RAB11FIP1, RAB36, RABGEF1, RAD23A, RAI1, RANBP3, RASD1, RASGEF1B, RASL11B, RASSF6, RBPJ, RDH10, RDH14, REPIN1, REV3L, RFX1, RFX2, RIMS2, RNASEH1, RNF139, RNF19A, RNF32, RNF6, RPL38, RPL7, RPS6KA1, RRM2, RSPH1, RTL10, S1PR2, SALL1, SARAF, SAXO6, SBNO2, SCAMP4, SCNN1A, SDCBP2, SDK2, SEC11C, SERGEF, SETBP1, SGPL1, SH3BP4, SHB, SHC2, SHF, SIK1, SIX4, SLC15A4, SLC25A25, SLC25A32, SLC25A45, SLC2A12, SLC36A4, SLC37A1, SLC9A3, SLIT2, SLX4IP, SMAD7, SMC2, SMOC2, SMPDL3A, SOCS3, SOX1, SOX13, SOX2, SOX4, SPPL2B, SREBF1, SRGAP1, SRSF1, STIM2, STMN3, STRA6, STX10, STXBP5, SVIL, SYT1, SYT7, TAPT1, TBC1D1, TBC1D16, TBC1D17, TBC1D23, TBC1D4, TBL1XR1, TCEANC, TERT, TFF3, TGIF1, THBD, TLE2, TLE5, TLE6, TMEM181, TMEM242, TMPRSS7, TMTC2, TOB1, TOMM5, TOX, TOX3, TPGS1, TPPP3, TPX2, TRAF3IP2, TRAPPC12, TRAPPC9, TRIO, TRIR, TSHZ1, TSHZ2, TSPAN9, TSPEAR, TTC3, TTC39B, TUBA1B, TUBA1C, TUBB2B, U2AF2, UBB, UBE2QL1, UBR4, UGT2A2, UGT2B4, VMAC, VPS13C, WAPL, YWHAG, YWHAZ, ZC3H4, ZFAT, ZFHX3, ZFPM1, ZIC2, ZIC5, ZMYND8, ZNF219, ZNF337, ZNF362, ZNF497, ZNF7, ZNF706, ZNF750, ZNF77, ZNRD2, ZSCAN22
Column: 41467_2024_50387_MOESM4_ESM.xlsx-H1836-gene_names

Genes (380): ABRACL, ACTG1, AKAP1, ALCAM, ALG5, AMOTL2, ANKRD10, ANXA2, ANXA2R, AP1G1, APOLD1, ARHGEF2, ARID1B, ARID2, ARID5B, ARL4C, ARRDC3, ASCL1, ASH1L, ASTN2, ATF7IP, ATP1A1, ATP1B1, ATP2C1, ATXN1, AXIN2, B3GNT5, BAHCC1, BAMBI, BASP1, BBX, BCL11B, BCL2L1, BCL6, BCLAF1, BCOR, BLCAP, BLZF1, BMF, BOC, BTG1, C12orf56, C1orf226, C9orf72, CABLES1, CACYBP, CADM1, CAP1, CASZ1, CBX3, CCDC171, CCNL1, CDH2, CDKN1B, CDKN2A, CDKN2B, CDKN2C, CENPL, CEP41, CGN, CHST11, CITED2, CMIP, CNOT2, COL9A2, CPNE4, CREB3L4, CSNK1A1, CUX2, DAP3, DARS2, DCAF6, DDX17, DDX3X, DEDD, DLG2, DLL1, DLX5, DLX6, DUSP6, DYNLT2, E2F2, EBF1, EDN2, EFNA5, ELAVL4, ELF3, ENAH, ENSA, EPC1, ERC1, ERCC6L2, ERMARD, ETS2, ETV1, ETV6, EXOSC8, EYA2, EYA4, EZR, FARP1, FDPS, FGF5, FGF9, FMO2, FNDC3A, FOSL2, FOXC1, FOXG1, FYN, GAD2, GADD45G, GHRH, GOLPH3, GON4L, GORAB, GPR161, GPR19, GPRC5A, GRHL2, GRHL3, GSE1, GSG1, GSK3B, GTF2A1, H2AC20, H2AC21, H2AJ, H2BC21, H4C16, HACD2, HCFC1, HDGF, HES1, HIVEP1, HIVEP2, HNRNPA2B1, HNRNPA3, HOXA1, HOXA10, HOXA2, HOXA7, HOXA9, ID1, ID2, ID3, ID4, IER5L, IFT70A, IGSF9, ING1, INSM1, IRAK1BP1, IRF2, IRF2BP2, IRS2, IRX1, IRX2, IRX3, IRX5, ISG20L2, ISL1, ITPRID2, IVNS1ABP, JARID2, JUN, KHDC4, KLF3, KLF4, KLF5, KLF6, KLF7, KLHL42, KLLN, KMT2E, LIFR, LMNA, LMO4, LPP, LSG1, MAF, MAP3K4, MARCHF6, MARCKS, MBNL3, MC1R, MCL1, MCM2, MDM2, MEF2D, MEIS1, MEIS2, METTL25B, MEX3A, MGLL, MGST3, MICAL2, MID1IP1, MPC2, MPDZ, MPZL1, MRPS23, MSI2, MSL2, MSX1, MTAP, MTCL3, MUC1, MYCL, MYO3A, NCOR2, NFE2L2, NFIB, NIBAN2, NIPBL, NKX2-1, NME7, NNAT, NOL4, NOS1AP, NRP1, NTF3, NUAK1, NUF2, ONECUT2, PBX1, PBX3, PCBP1, PDE3A, PDE4D, PERP, PFKFB2, PFN2, PGBD5, PGS1, PHIP, PHLDA1, PHLDB2, PIK3R3, PLEKHA5, PLEKHG1, PLEKHO1, PLOD2, PLPP3, PLS3, PLSCR2, POU2AF3, POU2F1, PPP1R12A, PRCC, PRRC2C, PRRX1, PSIP1, PTEN, PTGER4, PTGR3, PTMA, PTPRK, PUM3, QKI, RAP1B, RBMS3, RBP1, REPS1, REV3L, RFX3, RGS5, RNF19A, RPRD2, RPS6KA2, RUNX1, RUNX2, S100A2, SALL1, SATB2, SAXO6, SCAF8, SCNN1A, SCYL3, SETBP1, SETD1B, SFT2D2, SH3BP4, SHB, SHROOM3, SIX1, SIX4, SKIDA1, SLAMF8, SLC19A2, SLC20A2, SLC25A13, SLC36A4, SLC38A1, SLC39A1, SMAD7, SMAD9, SMAP2, SMARCA2, SMG7, SMIM19, SNAPC3, SNX18, SNX9, SOCS3, SOCS6, SOX1, SOX11, SOX2, SOX4, SP9, SRSF1, ST6GAL1, ST6GALNAC5, STAG1, STAG2, STK24, STXBP5, SUCO, SYT11, TAB2, TADA1, TAGLN2, TAGLN3, TBL1XR1, TBX3, TCF12, TCF4, TCF7L2, TFAP2A, TFAP2B, TGFB2, TGIF1, TM9SF2, TMEM187, TMEM260, TMSB4X, TNRC18, TOB1, TOX, TOX3, TRAF3IP2, TRIO, TRIT1, TSC22D1, TSHZ1, TUBB3, TUFT1, UBE2QL1, UCK2, UFC1, USP9X, VAMP4, VEZF1, VGLL4, VLDLR, WEE1, WNK1, WTAP, WWTR1, YWHAZ, YY1AP1, ZBTB37, ZC3H4, ZEB1, ZFHX3, ZFHX4, ZFP36L1, ZIC2, ZIC5, ZMYND8, ZNF217, ZNF462, ZNF516, ZNF521, ZNF532, ZNF536, ZNF608, ZNF706, ZNRF2
Column: 41467_2024_50387_MOESM4_ESM.xlsx-H1876-gene_names

Genes (872): ABHD12, ABLIM2, ABTB2, ACAP3, ACIN1, ACKR3, ACSS1, ACTG1, ACTL10, ACVR1, ADA2, ADAT3, ADCY5, ADCYAP1, ADI1, ADM, AGBL4, AHNAK, AHRR, AK9, AKIRIN1, AKT1S1, ALAS1, AMOTL1, ANK2, ANKRD10, ANKS1B, ANO9, ANXA11, ANXA2R, AOPEP, AP3D1, AP4S1, APIP, APOL6, APP, ARC, ARF6, ARHGAP5, ARHGEF10L, ARHGEF38, ARHGEF7, ARID1A, ARID1B, ARL15, ARMH1, ASCL1, ASF1A, ATAD2, ATF3, ATF7IP, ATG101, ATP5MC2, ATP6V0A4, ATP9A, B3GALT5, B3GNT5, BAALC, BACE2, BAHCC1, BAIAP3, BAMBI, BARX1, BAZ1A, BCKDHA, BCL2L1, BCL2L2, BCL2L2-PABPN1, BCOR, BHLHE40, BICRA, BMP8A, BMP8B, BPHL, BTBD19, BTF3L4, BTG1, BTG2, C11orf71, C12orf42, C12orf57, C14orf119, C14orf39, C2CD4B, CA8, CALHM4, CALM2, CALM3, CAND1, CANT1, CAP1, CAPN2, CARM1, CARS2, CASD1, CASP9, CASZ1, CBFA2T2, CBX4, CBX6, CBX8, CCDC24, CCDC40, CCDC9B, CCNE2, CCNL1, CCP110, CD164, CD9, CD99L2, CDC20, CDC50B, CDC7, CDK9, CDKAL1, CDKN2C, CDON, CEACAM16, CEACAM6, CEBPB, CENPB, CENPO, CEP250, CEP41, CEP57L1, CEP72, CFAP410, CFAP68, CFL1, CHD6, CHD7, CHRAC1, CHST11, CMPK1, CNKSR3, CNOT8, COBL, COBLL1, COMMD7, COMT, CPD, CPLX2, CRACDL, CRCP, CRMP1, CRY2, CSNK1A1, CSRNP1, CSRNP3, CTDSP1, CTDSP2, CTHRC1, CTPS1, CUEDC1, CYB5R5, CYP4F3, CYP51A1, CYTH2, DARS1, DBH, DCAF13, DDC, DDIT4, DDX11, DDX54, DHRS7, DISP2, DLGAP4, DLL1, DNAI4, DNAJB9, DNAJC16, DNALI1, DOCK4, DPM2, DPYSL3, DRC10, DSE, DSP, DTNA, DUSP1, DUSP10, DUSP4, DUSP6, DUSP8, DYNC2I2, DYNLT4, E2F3, ECH1, EDN2, EEIG1, EFHC1, EFHD2, EFNA5, EGLN3, EHBP1L1, EHF, EIF1, EIF2AK3, ELAVL4, ELOVL1, ELOVL5, ELP6, EMP2, EMP3, EMSY, ENC1, ENO1, ENOPH1, ENSA, ENTPD6, EPAS1, EPHA7, EPHX1, EPS15, ERCC6L2, ERP29, ESRP2, ETS1, ETS2, ETV6, EXO5, EXOC2, EXOSC5, FABP5, FADS1, FAF1, FAM13A, FAM167A, FAM174B, FAM53B, FAM89B, FARS2, FBLN7, FBXO32, FDXACB1, FGGY, FIG4, FKBP2, FOS, FOXA1, FOXA2, FOXD1, FOXG1, FOXJ3, FOXK1, FOXP4, FRY, FSCN2, FST, FYCO1, GABARAPL1, GADD45A, GADD45B, GADD45G, GALNT18, GCNT1, GDE1, GET4, GFOD1, GIN1, GLUL, GLYATL1, GNA12, GNA14, GNAQ, GNB1L, GNG4, GOLGA7B, GOLM1, GOLPH3, GP9, GPBP1L1, GPC6, GPR19, GPRC5C, GRB7, GRIK3, GRK6, GRWD1, GSK3A, GSK3B, GSN, GSTZ1, GTPBP2, GULP1, H1-1, H2AC6, H3C1, H4C1, HACD2, HECTD1, HECTD3, HECTD4, HES1, HES6, HEY1, HEY2, HIF1A, HINT3, HIVEP3, HNRNPDL, HNRNPK, HNRNPL, HOMEZ, HOXB2, HOXB3, HOXB4, HOXB7, HOXB8, HOXD8, HS2ST1, HS3ST1, HSBP1, HSF2, HSP90B1, HSPA8, HSPA9, HYI, ICA1, ID1, ID2, ID4, IER2, IFNGR2, IFRD1, IGFBP5, IL24, ING1, INHBB, INPP1, INPPL1, INSM1, IP6K3, IRF1, IRF2, IRF2BP2, IRF2BPL, IRGQ, IRS2, IRX2, IVNS1ABP, IZUMO4, JADE1, JADE2, JAG1, JARID2, JUN, JUNB, JUND, KCNB2, KCNH2, KCNH7, KCNK1, KCNK9, KCNQ3, KDM4A, KDM7A, KIAA0232, KIF19, KIF2C, KIF5C, KLF10, KLF13, KLF3, KLF6, KLF7, KLHDC7A, KLHL24, KLK11, KLK12, KLRC4, KLRC4-KLRK1, KMT2E, KPNA5, KRT18, KRT8, LARGE2, LCN12, LDLRAD1, LDLRAD4, LEMD2, LGALS8, LHFPL7, LIAS, LIF, LIMCH1, LIPT2, LMO2, LPCAT1, LPXN, LRATD2, LRBA, LRFN2, LRRC14, LRRFIP1, LRRIQ4, LRTOMT, LSM7, LTBP3, LURAP1L, LYRM4, LZTFL1, LZTS3, MACC1, MACF1, MAD2L1BP, MAFF, MAML3, MAN1A1, MAP3K11, MAPK1IP1L, MARCKS, MARK1, MATR3, MBIP, MBOAT1, MCF2L, MCM2, MCUR1, MDK, MEAF6, MED25, MEST, MFSD2A, MFSD6, MGAT4A, MGLL, MGME1, MGST2, MIER1, MIF, MKKS, MKLN1, MLPH, MLXIP, MNAT1, MOB3A, MPG, MRPL18, MRPL37, MRPL52, MRPS12, MRPS15, MRPS28, MS4A8, MSI2, MTCH1, MTDH, MTSS1, MUS81, MYCBP, MYCL, MYH9, MYLIP, MYO18A, MYSM1, MYT1, NAA15, NAIF1, NALF1, NAV1, NAV2, NAXD, NCALD, NCAM1, NCOA7, NCOR2, NDRG1, NDUFA11, NDUFB9, NDUFC1, NDUFS5, NECTIN1, NELL1, NFATC2, NFIA, NFIB, NFKBIA, NFX1, NFYA, NFYC, NGDN, NHERF2, NIBAN2, NINJ1, NKAIN2, NKX2-1, NKX2-2, NOL4, NPAS3, NPTX1, NR4A1, NR4A2, NRCAM, NRN1, NSG2, NT5DC3, NUAK2, NUDCD3, NUMA1, NYAP2, OARD1, ODAD1, OGDH, PABPC4, PABPN1, PACSIN2, PAM, PANK2, PBX3, PCBP1, PCDH1, PCGF5, PCMTD1, PCNX3, PCNX4, PCSK1, PDE11A, PDE4D, PDE6D, PDHX, PDLIM7, PDSS2, PEDS1, PEDS1-UBE2V1, PELI2, PER2, PEX16, PEX26, PEX5L, PFN3, PGM2L1, PHF2, PHLDA2, PIGT, PIK3R2, PIK3R3, PIM1, PIM3, PIP5KL1, PIPOX, PLAC8, PLK3, PLPP3, PLXNA2, PMEPA1, PNPLA8, POLDIP3, POMT2, PPARGC1A, PPCS, PPIE, PPIH, PPIL6, PPM1A, PPP1CB, PPP1R37, PPP1R3E, PPP2R3C, PPP3CA, PRDM10, PRDM15, PRKCH, PROM1, PRORP, PROX1, PRP4K, PSMA6, PSMD5, PSMG4, PTDSS2, PTGES2, PTMA, PTPN1, PTPN6, PTPRF, PTPRN2, PTRHD1, PUSL1, PXDC1, PYCR2, PYGB, QRSL1, RAB17, RAB20, RAB40C, RAF1, RAI1, RALGAPA1, RALGDS, RALYL, RANBP3, RASA3, RASD1, RASEF, RASSF6, RBFOX2, RBM38, RBM39, RBM7, RBM8A, RDH10, RDH14, RECQL4, REL, RERE, REV3L, REX1BD, RFC1, RFK, RFTN1, RFX1, RFX2, RGS17, RHEB, RHOB, RIBC2, RIMKLA, RIMS2, RIN2, RITA1, RLF, RMI1, RNF11, RNF139, RNF19A, RO60, RPA3, RPL30, RPL38, RPL7, RPL9, RPLP0, RPRD1B, RPS6KA1, RPS6KA3, RRAGC, RREB1, RSPH1, RSPH4A, RTL10, RTL6, RTN4IP1, RUNX1, RWDD1, SACK1F, SAMD13, SARS2, SATB1, SCAMP4, SCIN, SCMH1, SCN2A, SCN3A, SCNN1A, SDC4, SDCBP2, SDE2, SDK2, SEC11C, SEC14L1, SECISBP2, SELENOF, SELENOW, SEPTIN9, SERGEF, SESN1, SESTD1, SETBP1, SETD1B, SETD5, SH3BP4, SH3TC1, SIK1, SIK2, SIL1, SINHCAF, SIRAL2, SIX1, SIX4, SKAP1, SLC12A7, SLC1A5, SLC22A23, SLC25A25, SLC25A32, SLC25A42, SLC25A45, SLC2A1, SLC36A4, SLC37A1, SLC38A1, SLC38A6, SLC67A1, SLC6A17, SLC6A20, SLC75A1, SLC7A11, SLC9A8, SLX4IP, SMAP2, SMARCA4, SMC1B, SMC2, SMOC2, SMPD2, SMPDL3A, SNAPC1, SNIP1, SNRPC, SNX5, SOCS1, SORL1, SOX2, SOX4, SPATA6, SPEN, SPPL2B, SPTBN1, SPTSSA, SQLE, SRCIN1, SREBF1, SSBP3, SSMEM1, ST18, ST6GAL1, STIL, STK32A, STK39, STOM, STRN3, STX10, SUN1, SUN2, SYDE2, SYK, SYS1, SYT1, SYT13, SYT4, SYT7, TACC2, TAF5L, TARBP1, TATDN1, TBC1D16, TBC1D17, TBCC, TBL1XR1, TCEANC2, TCP1, TEAD1, TENM4, TENT5A, TENT5B, TGFB2, THAP5, THTPA, THUMPD3, TIMM29, TJP2, TMC5, TMEM116, TMEM151A, TMEM181, TMEM209, TMEM42, TMEM53, TMEM59, TMEM61, TMEM69, TMPRSS7, TMX1, TMX4, TNRC6B, TOB1, TOX, TP53INP1, TPCN1, TPD52, TPGS1, TRAF3IP2, TRAPPC9, TREM1, TRIB1, TRIM9, TRIO, TRMT5, TSC22D1, TSN, TSPAN11, TSPAN9, TSPEAR, TSPYL1, TSPYL4, TTC32, TTC39A, TTI1, TUBA1A, TUBA1B, TUBB2A, TUBB2B, TUBB4B, TXN2, TXNDC12, TXNRD2, TYW2, UBE2D2, UBE2H, UBE2I, UBE2V1, UBL4B, UCHL5, UCP2, UGCG, UNC5A, UQCC2, URB2, UROD, UTP11, VAV2, VEGFA, VEGFB, VMAC, VPS26C, VSIG10, VSTM2A, VWC2L, WEE1, WFDC2, WNK2, WNT11, WSB1, WTAP, XBP1, YBX1, YIF1A, YIPF1, YIPF2, YWHAG, YWHAQ, YWHAZ, ZBTB10, ZBTB20, ZBTB40, ZC3H4, ZEB1, ZFAT, ZFHX2, ZFHX3, ZFP91, ZMPSTE24, ZMYND12, ZMYND8, ZNF181, ZNF195, ZNF277, ZNF302, ZNF518A, ZNF572, ZNF576, ZNF644, ZNF684, ZNF706, ZNF736, ZNF77, ZNRD2, ZP1, ZSWIM5, ZUP1
Column: 41467_2024_50387_MOESM4_ESM.xlsx-H2029-gene_names

Genes (1040): ABCF1, ABCG2, ABHD2, ABHD3, ABL1, ABT1, ACADVL, ACOX1, ACSL3, ADAT3, ADCYAP1, ADD3, ADM, ADNP, AFDN, AFF1, AGPS, AGR2, AIMP1, AKR1B10, AKR1B15, AKR1C1, AKR1C2, ALDH1A1, ALG2, AMACR, AMIGO2, ANAPC16, ANG, ANGPT1, ANKMY2, ANKRD17, ANKRD40, ANKS1A, ANXA2R, ANXA4, AOC2, AP3D1, AP3S2, AP4S1, APEX1, APOBEC2, ARF6, ARHGAP5, ARID1A, ARID1B, ARL14, ARL4A, ARMC8, ARRB2, ARRDC2, ARRDC3, ARSJ, ASCC1, ASCL1, ASPSCR1, ASXL1, ATAD2, ATE1, ATF1, ATF2, ATF3, ATF7IP, ATOH8, ATP1B1, ATP2B4, ATP5F1D, ATP5MC1, ATP5PD, ATP6V1A, ATP9A, ATXN1, AXIN2, B2M, BAHCC1, BAMBI, BAZ1A, BAZ1B, BBC3, BCAR1, BCL2L1, BCL3, BCL9L, BCOR, BET1L, BHLHE40, BICRA, BLCAP, BLMH, BLTP3A, BLVRA, BMPR1B, BNIP5, BORCS6, BPHL, BRCA2, BRIX1, BRPF3, BSG, BTG1, BTG2, BTG3, BZW1, BZW2, C17orf100, C1orf21, C21orf58, C2CD4A, C5orf34, CACNA2D1, CAGE1, CALM2, CAMK1D, CAMK2D, CAMK2N1, CAPN9, CAPNS1, CAPZA1, CASD1, CASP9, CATSPERD, CBARP, CBR1, CBX2, CBX3, CBX4, CBX8, CCDC107, CCDC34, CCDC40, CCNL1, CCT8, CD164, CD2AP, CDC34, CDC42EP2, CDC42EP4, CDK10, CDKAL1, CDKN1A, CDKN2A, CDKN2B, CDKN2C, CDKN2D, CDON, CDR2L, CEBPZ, CENPQ, CENPV, CEP41, CEP57L1, CEP70, CEPT1, CERKL, CFAP276, CFAP97D1, CHD2, CHD6, CHD7, CHGA, CHLSN, CHM, CHMP3, CHN2, CHRAC1, CIAO2A, CITED2, CKS1B, CLDN4, CLDND2, CLIP1, CMTM8, CNOT7, CNOT8, CNTD1, COA3, COBL, COBLL1, COG1, COG2, CORO1C, COX10, COX19, COXFA4, CPD, CPNE1, CPNE8, CRYBA2, CRYZ, CSNK1A1, CSNK1D, CSTF3, CTC1, CTDSP1, CTR9, CUL4A, CXXC4, CYCS, CYP20A1, DACH1, DAGLA, DAZAP1, DCAF17, DCDC1, DCTN6, DDC, DDIT4, DDX17, DDX3X, DDX54, DEPP1, DERL2, DHRS3, DIAPH3, DIP2B, DLG4, DLGAP4, DMRTA1, DNAAF19, DNAJB2, DNAJB9, DNAJC16, DNTTIP1, DOT1L, DPYSL2, DRAM2, DRC10, DSP, DUSP1, DUSP10, DUSP3, DUSP4, DVL2, DYNLRB1, DYRK1A, E2F3, EDEM3, EFCC1, EFHC1, EFHD2, EFNA5, EFTUD2, EGLN3, EIF1, EIF4A3, EIF4G2, ELAPOR1, ELF3, ELL2, EME1, ENOPH1, ENSA, EPC1, EPS15, ERBB2, ERCC6L2, ERRFI1, ESCO1, ETAA1, ETFB, ETS1, ETS2, ETV1, EXOC7, EYS, EZH2, F7, FAM110B, FAM120A, FAM120AOS, FAM174B, FAM174C, FAM47E, FAM50B, FAM91A1, FARSB, FASTKD4, FBF1, FBXO22, FBXO33, FCSK, FDXR, FFAR1, FFAR2, FGF14, FIGN, FLOT1, FOSB, FOSL2, FOXA1, FOXA2, FOXG1, FOXJ1, FOXJ3, FOXK1, FOXN3, FOXP1, FOXP2, FOXP4, FRK, FRMD8, FRRS1, FRY, FTL, FZD5, G6PC3, GABARAP, GABARAPL1, GABPB1, GADD45A, GADD45B, GADD45G, GAPDH, GART, GAS2, GATA6, GATAD2A, GCA, GCNT1, GDF15, GEM, GGA3, GLUL, GMNN, GNA11, GNA12, GNA15, GNAO1, GNL1, GOLPH3, GOSR1, GPC6, GPR108, GPR142, GPR155, GPRC5C, GPRIN3, GRB7, GSDMA, GSE1, GSK3A, GSTA4, GSTZ1, GTF2A1, GTF2E2, GTPBP2, GUCA1B, GUCD1, GULP1, H1-1, H1-2, H1-4, H2AC11, H2AC12, H2AC13, H2AC15, H2AC17, H2AC6, H2AC7, H2AC8, H2AZ2, H2BC11, H2BC12, H2BC13, H2BC15, H2BC17, H2BC5, H2BC9, H3C1, H3C10, H3C12, H3C2, H3C4, H3C7, H4C1, H4C5, H4C7, H4C8, H4C9, HAAO, HAX1, HDLBP, HECTD1, HECTD3, HEPACAM2, HES1, HES6, HEXIM2, HEY1, HINT1, HJURP, HMGB1, HMGCS2, HMGN4, HNRNPA2B1, HNRNPA3, HNRNPDL, HNRNPL, HNRNPR, HOXA1, HOXA3, HOXA4, HOXA6, HOXB2, HOXB3, HOXB4, HOXB7, HOXB8, HSD17B11, HSF2BP, HSPB1, ID1, ID2, ID3, ID4, IER3, IFT70A, IFT80, IGF1R, IGF2BP1, IGF2BP3, IGFBP3, IGFBP5, IHH, INSM1, INSR, IRF2BP2, IRF2BPL, IRS2, ISG20L2, ITFG1, ITGB1, ITPRID2, JADE1, JADE2, JARID2, JTB, JUND, JUP, KANSL1, KANSL1L, KAT7, KBTBD2, KCNB2, KCNH7, KCNK9, KCTD12, KCTD2, KDM3A, KDM4C, KDM6A, KIAA0232, KIAA0753, KIF13A, KLF10, KLF16, KLF3, KLF9, KLHDC4, KLRK1, KMT2E, KRI1, KRT15, KRT19, KRT35, KRT8, KRTAP4-1, LCA5, LHX8, LIAS, LIMCH1, LIMK2, LIN7A, LMNA, LMNB2, LONP1, LONP2, LRIG3, LRP11, LRRC69, LRRFIP1, LRTOMT, LSM12, LSM14A, LSM7, LUC7L3, LURAP1L, LZTR1, MACC1, MAD2L1BP, MAML3, MAN1A1, MAP2K2, MAP3K11, MAP3K20, MAP3K4, MAP3K5, MAP3K9, MAP4K4, MAP7, MAPK14, MAPK6, MAPKAPK5, MARCKS, MATN2, MBOAT1, MCL1, MCM3AP, MCTS2, MDC1, MDM4, MED11, MED18, MED31, MEF2D, MEIS1, METTL16, METTL25B, METTL3, METTL8, MFNG, MGST2, MGST3, MIA2, MIB1, MIDN, MIS12, MKKS, MKLN1, MMUT, MNT, MPV17L2, MRFAP1L1, MRPL1, MRPL14, MRPL23, MRPL24, MRPL27, MRPL44, MRPS18A, MRPS18B, MRPS30, MRPS7, MSL1, MTERF4, MTFP1, MTTP, MTUS1, MYC, MYH9, MYLIP, MYO10, MYO18A, N4BP2, NAA15, NAA50, NACC2, NAIF1, NALF1, NAPA, NAT9, NAXD, NCAM1, NCOR1, NDUFA11, NDUFAF7, NDUFB9, NDUFC1, NEK7, NEU1, NEUROD1, NFE2L2, NFIB, NFKB1, NFU1, NFYA, NHERF1, NHSL1, NNAT, NNT, NPAS3, NPC1, NPEPPS, NQO2, NR0B1, NR1D1, NR2F1, NR4A2, NR4A3, NSMAF, NSMF, NSRP1, NT5DC1, NUCLEOLIN, NUMA1, NUP153, NUP37, NUP54, NUP85, OARD1, OGDH, OPA3, OSBPL6, OSER1, OSGEP, OSGIN1, OSR2, P2RY4, PAIP1, PALLD, PARM1, PARPBP, PASK, PCBP1, PCDH9, PCID2, PCNT, PCNX3, PCP2, PDE3B, PDE6D, PDK4, PDLIM5, PDRG1, PDXK, PDZD8, PELI2, PEMT, PER2, PFAS, PFN2, PGAP1, PGAP3, PGD, PHF14, PHF23, PHIP, PHKB, PHTF2, PIGL, PIGP, PIGT, PIGU, PIK3R2, PIM1, PIMREG, PIP4P1, PKHD1L1, PKIB, PLAGL2, PLCXD3, PLEKHF2, PLEKHG2, PLK3, PLXND1, PNN, PNPO, POFUT1, POLR1G, POLR2A, POLR2E, POLR2K, POLR3E, POMT2, PPARGC1A, PPCS, PPIA, PPIL2, PPM1D, PPM1K, PPM1L, PPP1CB, PPP1R10, PPP1R12A, PPP1R13L, PPP1R14C, PPP1R7, PPP2CB, PPP3CA, PRDM5, PRKAG2, PRKAR1A, PRKD1, PRMT2IP, PROX1, PRP4K, PRPSAP1, PRR14, PRR3, PSAP, PSMA1, PSMD1, PSMD3, PSME3, PSME3IP1, PSMG4, PTBP1, PTMA, PTP4A1, PTP4A3, PTPRK, QSOX2, RAB11A, RAB36, RABGEF1, RAD1, RAI1, RAMP1, RANBP3, RAP2B, RAPGEF1, RAPGEF4, RARB, RASD1, RASGEF1B, RASSF6, RBBP4, RBM12, RBM12B, RBM26, RBM39, RBM47, RBPJ, RCAN3, RECK, RECQL5, REPS1, REV3L, RFX2, RFX3, RGS2, RHOC, RIC8A, RICTOR, RIOK1, RIOK3, RIPK4, RITA1, RNASE4, RNF103, RNF11, RNF139, RNF32, RO60, ROCK1, ROR1, RPH3AL, RPL21, RPL30, RPL38, RPL7L1, RPL9, RPRD1B, RPRD2, RPS14, RPS15, RPS27, RPS6KC1, RRP1B, RSAD1, RSBN1L, RSPH14, RSPRY1, RSRC1, RTN4, RUNX1, S100A2, SAE1, SAP30BP, SARAF, SATB2, SBDS, SBK3, SC5D, SCAMP4, SCARB2, SCFD1, SCG2, SCLY, SDC4, SEC24A, SEC61B, SECISBP2, SECTM1, SEMA6A, SEPSECS, SEPTIN9, SERINC5, SERPINB1, SERTAD1, SERTAD2, SERTAD3, SESN1, SESN3, SETD1B, SETD5, SGTA, SH2D6, SH3BGRL2, SH3BP4, SH3PXD2A, SH3TC1, SHC1, SHC2, SHF, SHOX2, SIK1, SIK2, SIPA1L3, SIVA1, SKAP2, SKIL, SLC22A23, SLC25A25, SLC25A44, SLC25A45, SLC26A8, SLC35G6, SLC38A10, SLC38A12, SLC39A10, SLC6A6, SLC71A1, SLC7A11, SLC7A2, SLC9C1, SLX4IP, SMC4, SMG7, SMIM13, SMIM14, SMIM20, SMPDL3A, SMURF1, SNAI2, SNAP25, SNRNP70, SNRPC, SNRPD3, SNX1, SNX11, SNX13, SON, SORD, SOS1, SOX4, SPATA2, SPATA20, SPATS2L, SPEN, SPG11, SPP1, SPPL2B, SPRY1, SRBD1, SREBF1, SRP14, SRRT, SRXN1, SSBP3, SSBP4, SSH1, ST13, ST7L, STAG2, STARD3, STBD1, STIM2, STK11, STK3, STRN3, STX1A, SUCNR1, SULT1B1, SYNJ1, SYT7, SYVN1, TAF11, TAGLN2, TATDN1, TBC1D14, TBC1D16, TBC1D2, TBC1D22B, TBC1D8, TBCC, TBCK, TBL1XR1, TCEANC2, TCF12, TDRD3, TEN1, TENT5A, TF, TFPI, TGFBR2, TGIF1, THAP5, THBS1, THOP1, TIMM13, TIMM22, TIPARP, TJP1, TLE3, TLE5, TMBIM1, TMEM101, TMEM106B, TMEM141, TMEM17, TMEM184B, TMEM217, TMEM259, TMEM267, TMEM51, TMEM59, TMEM60, TMEM63A, TMEM63B, TMEM65, TNFAIP8, TNFRSF11B, TNFSF9, TNP1, TNRC18, TNS3, TOB1, TOPBP1, TOX, TP53INP1, TP53INP2, TPCN1, TPD52, TPGS1, TPM1, TPP2, TRAF3IP2, TRAPPC9, TREM1, TRIB1, TRIM27, TRIP10, TRMT10A, TSC22D1, TSKU, TSLIG1, TSPAN13, TTC3, TTC39C, TTI1, TUBB, TUBB2A, TUBB4B, TUT1, TXN2, TXNDC17, TXNRD1, TYW1, TYW3, U2AF2, U2SURP, UBAC1, UBALD2, UBB, UBE2D3, UBE2K, UBE2V1, UBE4B, UCHL5, UCK2, UGDH, UNC13B, UNK, UROD, USF2, USO1, USP22, USP3, USP40, USP42, VAV2, VMAC, VPS13C, VPS26C, VPS37A, VPS50, VSTM2L, WASF2, WASL, WBP2, WDFY3, WDR81, WDR87, WEE1, WFDC3, WIPI2, WNK1, WSB1, XPNPEP1, XPNPEP3, YBEY, YWHAG, YWHAH, YWHAZ, YY1, ZBED5, ZBTB4, ZC3H4, ZC3H7A, ZC3HAV1, ZC3HAV1L, ZEB1, ZFAND2A, ZFAND5, ZFHX3, ZFP36L1, ZFP36L2, ZFPM1, ZKSCAN8, ZMIZ2, ZMYND12, ZMYND8, ZNF184, ZNF3, ZNF326, ZNF367, ZNF436, ZNF503, ZNF552, ZNF579, ZNF608, ZNF622, ZNF623, ZNF706, ZNF77, ZNF778, ZNF827, ZNRF2, ZSCAN22
Column: 41467_2024_50387_MOESM4_ESM.xlsx-H2066-gene_names

Paper: PMC11271278 (part 2 of 5)
